Source: Rummagene, which extracts columns of genes from supplementary tables. Genes are given as human symbols even where the study used another organism, and not in the table's order.

Genes (125): ACSL3 NCAPD3 CENPN FKBP5 MYCN MT2A ZBTB16 IRS2 CD34 G6PD LRRFIP2 PIAS1 PIK3R3 ABCC4 CRBN EAF2 FOS REL PUM1 POU5F1 MAK SMS GUCY1A1 KRT8 NFKB2 TLK2 NRDE2 VIPR1 LIFR LRIG1 AMIGO2 FASN TP53 RAB4A SORD WIPI1 DHCR24 SPOCK1 ORM2 EZH2 NCAM1 PMEPA1 SLC26A2 TBP NFKB1 IGF1R ADAMTS1 TSC22D3 STEAP4 TIPARP MAF POLR1B TMPRSS2 OTULINL STK39 STK11IP ZNF189 NDRG1 ELK1 ENO2 MRPL19 SPDEF SEC22C SGK1 PSMC4 NANOG KLK4 VHL JUN ENDOD1 AR DBI TPD52 MAP7D1 CYP2U1 SOX2 ZBTB10 KLK3 SYP TBC1D10B HERC3 RB1 AURKA KRT5 SLC45A3 CD44 TFRC TRIB1 SNAI2 F5 DNAJC14 PGC SP1 IGFBP5 FZD5 PEG10 MME ABCF1 RHOU NKX3-1 PLPP1 APPBP2 ABHD2 SF3A1 TMUB2 ERCC3 RELA KRT14 ORM1 OAZ1 CAMKK2 MYC CITED2 CHGB SRF HPGD POU3F2 VAPA POLR2A GUSB E2F1 PLD1 PAK1IP1 ERRFI1 ELL2
Column: ccr-25-0471_tables_1_suppts1.xlsx-S10_Fig_3D_S3D_Gene_description-Gene_ID

Genes (132): CITED2 TBP PUM1 ADAMTS1 TSC22D1 PAK1IP1 NFKBIA DBI REL KLK3 SLC45A3 PLD1 PMEPA1 HERC3 JUN ZBTB10 HPGD AR PEG10 VAPA E2F1 G6PD SGK1 PSMC4 FOS MYC AURKA POU3F2 VIPR1 FKBP5 SNAI2 EAF2 NKX3-1 KLK4 RAB4A ENO2 TBC1D10B ERRFI1 PIAS1 IRS2 SOX2 TFRC MT2A POLR1B SPDEF IGF1R KLK2 SMS DNAJC14 NCAPD3 CRBN PLPP1 ALDH1A3 KRT18 TPD52 PGC ORM2 ELL2 FASN ACKR3 NCAM1 CAMK2N1 NANOG ZNF189 CYP2U1 SRF IGFBP5 F5 ABCC4 OAZ1 CD34 CENPN MYCN ORM1 MAP7D1 GUCY1A1 KRT8 SEC22C SP1 RELA RB1 GUSB MME CHGB STK11IP ABHD2 TRIB1 OTULINL MAK TLK2 POU5F1 ZBTB16 NRDE2 ACSL3 LIFR ELK1 SF3A1 VHL LRRFIP2 SPOCK1 SLC26A2 DHCR24 MRPL19 STK39 ENDOD1 TSC22D3 WIPI1 APPBP2 TIPARP AMIGO2 STEAP4 KRT5 RHOU SORD NFKB2 SYP EZH2 ABCF1 ERCC3 TP53 POLR2A PIK3R3 MAF TMPRSS2 NFKB1 FZD5 CD44 TMUB2 NDRG1 KRT14 LRIG1 CAMKK2
Column: ccr-25-0471_tables_1_suppts1.xlsx-S10_Fig_3D_S3D_Gene_description-HUGO_Gene_ID

Genes (592): CDCA5 ZNF761 SPOCK3 NANOG NAP1L1 NCAPD3 SEC22C GINS2 ANXA3 ZNF649 ALB KNTC1 SCGN ASF1B XRCC2 ACACA IDI1 OTULINL KCNN2 ACAT2 TMEM45B CDCA7 ZBTB10 CADM2 VIPR1 TENT5C MRTO4 ATP8A2 PLK4 STARD4 CHGA ADAMTS1 MT2A CHRNA2 TSC22D1 PSMC3IP SCD NLE1 MCM6 KRT18 SNX19 ATP2C1 HMGCS2 UBE2S DNAJC14 CDK2 AMIGO2 ACLY POLQ STEAP4 ABCC4 POU3F2 E2F2 KDM3A TUBB SPC24 CCNE2 DACH1 HNRNPA1 CPAMD8 HES6 DHCR24 F5 FYN PLEKHG2 MYBL2 FKBP10 MEGF6 MXI1 CEMIP BLM RAD54L POLR1B MEIS2 SPC25 DSEL CXCR4 HDAC2 TSC22D3 ETV4 PFKFB2 SOX2 DONSON RSL1D1 ST7 THBS1 SGK1 HERC3 ORC6 HMGCR PUS1 GRK2 HOMER2 ZNF189 CAD DHRS2 DKC1 PCSK1 RECQL4 KRT19 GUCY1A1 SORD HPN ERCC6L KLK2 FANCI KRT14 IGF1R CHKA PLCL1 EGR1 MCM7 BMPR1B P2RY1 MYC UAP1 LRRC2 DPP4 CD44 WNT11 CFL1 MAF HEXIM1 TPD52 PRKDC ATAD5 SLC45A3 SNAI2 COL26A1 SH2B2 ERCC3 NPLOC4 OCRL MYO1E H2AJ BRCA2 MYL12A CGREF1 STK39 LRP8 WNT2 TMPRSS2 AOX1 HGF PDK1 HMGXB3 UHRF1 GDF15 CBR4 FOLH1 SPCS3 GPX8 POLR2A EIF4G2 GBF1 AGR2 TMEM121B GCG NR3C1 FGFR1 HS6ST2 CHAF1A GSN RFC3 LIFR HTRA1 CDKN2B ORC1 CENPU ERG PPP1R14B PPFIA2 B2M WDR74 TIMELESS CD34 ABCF1 ORM2 EZH2 POLD1 ACAD8 FDPS FSCN1 PMEPA1 SLC15A2 DDC GCH1 SLC26A2 PABPC1 GDF11 OAZ1 EIF4E IMPDH2 TYMS FDFT1 FIGNL1 CSGALNACT1 SCG3 MEX3A KPNA2 CBX2 LRPPRC RACK1 CMBL RFPL2 SHH DNAJC10 ACKR3 MAP7D1 APEX1 IL6ST KLK4 MME ZNF367 SIPA1L2 SP1 SERPING1 CDC25A EGF CPEB2 RPS2 LAMB1 CD9 PPAN SRRM4 DIXDC1 KNL1 SYTL5 SCN3A MMP10 GOLGA4 KIF15 EAF2 KCNB2 BRIP1 PLD1 DSN1 RPL18 CYB5B SEC24D PGC IHH DTL XRCC3 NOP16 MCM8 MASTL KIF5B COPB2 VAV3 UBE2C RAB4A TBC1D10B MYCN NDRG1 DHCR7 MGP TRANK1 MDC1 DNM1L RFC5 CDKN3 TCHH ZFP36L2 ZBTB16 FKBP5 ESR2 TMUB2 SYT4 ATP1A3 CDH2 GUSB EFR3B DNA2 NKX2-2 MVD TUBGCP5 DCT RELA WDHD1 NSDHL WEE1 VHL FANCD2 TMED10 PUM1 ETV1 POLA2 PES1 LRIG1 CHRNB2 FADS1 EFNB3 NIBAN1 MCM10 NFKBIA B4GALT1 PLK2 SLC60A1 IPO4 KRT8 PDK3 CDK1 CLSPN UBE2T CREB3L4 H2AZ1 SFTPA2 PSMD1 RCL1 EXOSC5 PLPP1 MELK VPS26B MYBBP1A HYOU1 FGFBP1 CHAF1B HMGCS1 DNMT1 ODC1 MYT1 TNFAIP8 TAF1D LEF1 ASB9 VWF TBP PIAS1 ATP2B4 CHGB AR NHP2 OLFM1 AFF3 BRCA1 ZWILCH CCDC141 RPL14 CYP2U1 TICRR CHEK1 SHCBP1 SFN FERMT1 LMNB1 DDX5 SUV39H1 SLC17A4 TNC TUBG1 LIN28A AURKA IGFBP3 CDT1 F8 NRDE2 C1orf116 GRB10 ABHD2 TSPAN8 ITM2A MYH9 PSMC4 ERRFI1 ELOVL5 FOXA1 SRF HK2 GPR85 MAPK10 KLK3 TET1 ADAMTSL3 ESR1 CLTC HS6ST1 IRS2 BMX TAOK2 MAK ALDH1A3 PBK NKX2-1 GNG4 FGF9 UNC13B TP63 SNAP91 ELK1 MCM5 MATK CDKN1A TIPARP BUB1B PSMD14 LIG1 CCNE1 ELOVL7 FGF8 POLE2 WNT2B MAPK6 CAPZB ELAVL4 IQGAP2 DNAH5 ENO2 TP53 NEDD4L ABCA1 CDC42EP2 ATP8A1 PGM3 PRSS23 NCAPH E2F8 EBP PIK3R3 ACSL3 FGD6 PXDN AZGP1 HOXB13 NPM1 FGD4 TNIK PCNA GLDC PLCB1 E2F1 OLFM4 PAK1IP1 RRM1 KITLG ANLN WIPI1 KCNMA1 SYTL2 CENPK AURKB LPL FBL NET1 ZNF33B TFF1 RAD51AP1 POU5F1 EXO1 JUN CAMKK2 CRISP3 SI PABPC4 HELLS ENDOD1 HSPA2 SPRY4 ZWINT SLC3A1 TNFRSF12A SPOCK1 FASN REL SMOC2 SAP30 PEG10 SLC39A7 DDN LOXL4 SYP FZD5 SDK1 GINS4 ALDH1A1 NCAM1 STK11IP STAT6 ABHD14B FGF1 RDH10 DUSP6 MVK CITED2 SQLE CPNE4 TFRC ATAD2 GINS1 RFC2 RHOU FOS NFKB1 PTEN CDK6 CA8 CDO1 TRIM9 KIF22 G6PD LRRFIP2 FAM111B ERP27 RB1 RAB27A FADS2 FOXM1 BACE2 CRBN BIRC3 FEN1 RMI2 CDC6 VAPA HPGD SF3A1 RAP1GAP RRP12 MCM2 GNL3 TONSL REXO2 KCNJ3 LTA4H MMS22L RAB3B HIP1 ATP1A1 RPN1 HSP90B1 DBI SPDEF IGFBP5 RRM2 SH3RF1 MBOAT2 F12 MKI67 KIF4A TLK2 CCND1 CALR REG4 ASCL1 TUBB4B ELL2 CAMK2N1 MCM3 APOC1 MICAL2 SLC12A2 NFKB2 FAM110B DPYSL5 PI15 STIL LDLR GPX3 TK1 INSIG1 NCAPG2 MSMO1 CENPE LRRC45 CABLES1 ZNF521 PAICS PTGER2 CDC7 EIF3D MCM4 CDCA3 H2AX PRAC1 LYPD6 ZNF385B CENPN TRIB1 THSD7A NTRK3 ACSL5 TMPO REST MRPS18B CDC45 JAG1 APPBP2 SMS NKX3-1 DUSP2 SREBF2 TCAF2
Column: ccr-25-0471_tables_1_suppts1.xlsx-S10_Figure_3E_4B_gene_list-gene

Genes (335): HGF HTRA1 SHH SEC24D ACAD8 PFKFB2 MYL12A CABLES1 ODC1 IRS2 CALR EFR3B DNAJC10 GDF11 FGF9 ABCA1 SFTPA2 AFF3 DACH1 MYBBP1A EIF4E ZNF385B ATP8A1 THBS1 NOP16 DHCR7 ERRFI1 UNC13B ACAT2 FGFR1 GPX8 DPP4 HOMER2 VWF MME FDFT1 IHH ALDH1A3 SNX19 HPGD CDK6 PSMD1 CREB3L4 RRP12 KLK3 F12 DSEL NDRG1 CPNE4 TSC22D1 SPOCK1 IQGAP2 B2M TCAF2 PIK3R3 ACLY PGM3 GBF1 NLE1 IDI1 EBP SMS NHP2 STARD4 UAP1 RAB3B NSDHL COPB2 DDX5 JAG1 EIF3D TAF1D DBI TIPARP TMED10 TUBB4B PLPP1 GCH1 SDK1 SLC45A3 IMPDH2 PABPC1 TENT5C ASB9 TMEM45B KRT14 SYTL2 DDC ABCC4 PLCL1 NCAM1 GRK2 FASN MAK SIPA1L2 SPRY4 DUSP2 DNM1L PRSS23 ZNF521 VPS26B MAPK6 LRIG1 FADS1 DHCR24 PI15 PPFIA2 FZD5 ACACA H2AZ1 KCNMA1 VAV3 CCDC141 KCNJ3 DHRS2 PLK2 GNL3 SH2B2 MAP7D1 ENDOD1 CSGALNACT1 HS6ST1 RACK1 BMPR1B GOLGA4 EXOSC5 LEF1 STEAP4 SNAP91 OLFM1 SLC3A1 ACSL5 HMGCS1 SLC26A2 LDLR DCT MRTO4 ELOVL7 ATP8A2 PMEPA1 MATK CHRNA2 CADM2 ESR2 PES1 MSMO1 SGK1 NPM1 NEDD4L SYTL5 NPLOC4 RPL18 APEX1 RAP1GAP DNAH5 NCAPD3 SH3RF1 PDK1 CAD MAF TNFRSF12A CDH2 INSIG1 PSMD14 ERG PPAN MGP RFPL2 LPL HEXIM1 FERMT1 CBR4 KRT19 SI FBL CMBL FYN IL6ST AOX1 ATP1A3 THSD7A ITM2A PUS1 SCD P2RY1 ELL2 ALDH1A1 AMIGO2 HMGCS2 IPO4 MBOAT2 GRB10 AGR2 CA8 LRRFIP2 TRIB1 STK39 CGREF1 PGC KITLG CEMIP FAM110B SPCS3 ZBTB16 HERC3 EIF4G2 CLTC ABHD14B SERPING1 ZNF761 CYB5B CHKA MEX3A OLFM4 CHGA ERP27 ALB LAMB1 RHOU CPEB2 RCL1 CAMKK2 ACSL3 CRISP3 HK2 FKBP5 HMGXB3 TPD52 CHGB SLC17A4 REG4 KLK4 LTA4H TNC RPN1 GCG EFNB3 WDR74 BACE2 RSL1D1 ELOVL5 ADAMTSL3 WNT2 STAT6 ZFP36L2 CDKN2B ORM2 APOC1 HNRNPA1 GLDC TFF1 AZGP1 ATP2B4 H2AJ LIFR ST7 ACKR3 GPR85 DTL FOLH1 HSPA2 PXDN SLC15A2 DDN CD9 SMOC2 MMP10 ATP1A1 SNAI2 TMPRSS2 MYC B4GALT1 C1orf116 CFL1 NAP1L1 CPAMD8 MVD FKBP10 PPP1R14B GPX3 CD44 ELAVL4 LRRC2 WIPI1 SREBF2 TNFAIP8 NIBAN1 TSPAN8 SLC39A7 ANXA3 HSP90B1 MVK PRAC1 OCRL DIXDC1 RPL14 ATP2C1 MRPS18B JUN FOS RPS2 SLC60A1 WNT11 HPN CDO1 RDH10 RAB27A PABPC4 PDK3 WNT2B HYOU1 FADS2 KLK2 IGFBP3 F8 PLCB1 KPNA2 TMEM121B ZNF33B TCHH HMGCR SCGN ZNF649 CENPN EAF2 CAMK2N1 GNG4 HS6ST2 REXO2 FDPS MXI1 BMX CDK2 MAPK10 DUSP6
Column: ccr-25-0471_tables_1_suppts1.xlsx-S10_Fig_3E_log2_FC-gene

Genes (109): MYC F5 DHCR24 CYP2U1 VAPA CRBN KLK3 FOS ALDH1A3 PEG10 SYP NFKBIA ELK1 SMS RAB4A NDRG1 E2F1 DBI KLK4 KRT18 CD44 PIAS1 CD34 ENO2 PMEPA1 ENDOD1 SPOCK1 VIPR1 ABCC4 KRT14 SEC22C POU3F2 NANOG SLC45A3 TMPRSS2 ABHD2 MME FZD5 ZBTB10 NKX3-1 IGF1R ORM2 RB1 ZNF189 NCAM1 HERC3 SPDEF ADAMTS1 KLK2 TSC22D1 FASN SRF FKBP5 TRIB1 WIPI1 ACSL3 NFKB1 APPBP2 TIPARP SOX2 NCAPD3 CHGB ACKR3 SLC26A2 VHL RHOU PLPP1 LRRFIP2 PAK1IP1 EZH2 JUN PIK3R3 TPD52 MAK LIFR CITED2 SNAI2 NFKB2 MYCN MAP7D1 PLD1 POU5F1 REL SGK1 RELA AURKA SORD AR IGFBP5 IRS2 TP53 MAF STEAP4 KRT8 CENPN SP1 AMIGO2 EAF2 CAMKK2 ZBTB16 ERRFI1 MT2A PGC ELL2 CAMK2N1 STK39 TSC22D3 HPGD LRIG1
Column: ccr-25-0471_tables_1_suppts1.xlsx-S10_Figure_S4E_Gene_description-Gene_ID

Paper: PMC12770934
